Source: Rummagene, which extracts columns of genes from supplementary tables. Genes are given as human symbols even where the study used another organism, and not in the table's order.

Genes (5): TGFBR1 TGFB2 SMAD3 TGFB3 TGFBR2
Column: 13023_2019_Article_1282.nxml--Gene
Caption: rare variants in LDS genes were identified in 57 separate patients. Of these variants, **2**  Variants of unknown significance in LDS genes detected in our cohortTGFBR1TGFBR2SMAD3TGFB2TGFB3

Paper: PMC6950884
